Source: Rummagene, which extracts columns of genes from supplementary tables. Genes are given as human symbols even where the study used another organism, and not in the table's order.

Genes (52): DRP2 MARCHF4 PDE10A ANXA10 VTCN1 IL31RA CBLN3 RRAD GP6 PCSK9 BOLA2B ADGRA2 TNNC1 GPD1 H2BC4 MYRFL IGDCC3 KCTD8 AZIN2 H3C4 ARC CLIC3 FLT4 SPEF1 CERS4 NUTM2B EGR1 DPF3 TIPE3 KCNAB1 TRPV6 NPIPA8 EXOC3L1 NAALADL2 FAT1 MASP2 MYCBPAP SMIM1 PLA2G7 GABRP TTC9B ADRA1D KRT3 TTC34 NKX6-1 COL5A1 TRIM55 CXCR4 BOC MGP SMN1 NPIPA5
Column: cjcr-31-4-609.nxml--Gene_ID
Caption: **Supplementary Table S2**  Top 100 significantly differentially expressed genes (P<0.05) inFAT1 knocked-down KYSE30 cellsSMN1SPCS2P4GABRPFAM157BBOCMEMO1P1EXOC5P1TNNC1NUTM2BRP11-140I16.3BOLA2BBMS1P6RFPL1SMASP2CBLN3MYRFLTRIM55KRT3KCTD8RP11-288I21.1FAM21BCOL5A1ANXA10HIST1H3DGPR124CTD-2235C13.3ARCIGDCC3NPIPA5ANXA8L1RN7SKFLT4RP11−46H11.12RP11−438L7.3CTD−2012K14.7GOLGA6L19TNFAIP8L3SPEF1CTD−3074O7.12FAT1CTD−2619J13.3UBE2FP3RP11−127B20.2NADK2−AS1DPF3PCSK9RP11−353B9.1MGPAGAP8TTC9BAC009237.11GP6CLIC3NPIPA8PDE10AEXOC3L1RP1−140K8.5AC093616.4DRP2MYCBPAPAC062017.1RP4−740C4.6NAALADL2RRADAC068499.104−MarRP11−498D10.6HIST1H2BCCERS4CTD−3064M3.3PLA2G7IL31RASMCR2RP11−188C12.2RBL1RP11−571M6.18RP1−63M2.5LA16c−390E6.4ADCAP001469.7OSGEPL1−AS1EGR1KCNAB1RP11−797A18.6ADRA1DCXCR4CTC−277H1.7RN7SL4PVTCN1NKX6−1SMIM1KRT18P27RP11−1017G21.5MTND4P12GPD1TTC34RP11−166O4.6RNF5P1RP11−166D19.1TRPV6

Genes (53): COL5A1 GABRP IL31RA ADRA1D MASP2 ANXA10 DPF3 MYRFL NPIPA5 RBL1 IGDCC3 DRP2 EGR1 MGP SMN1 WASHC2A CBLN3 TTC34 KCTD8 PLA2G7 TRPV6 GP6 KCNAB1 FLT4 SPEF1 ARC KRT3 MYCBPAP TRIM55 SMIM1 GOLGA6L19 VTCN1 TNNC1 NPIPA8 EXOC3L1 BOC PCSK9 AGAP4 ANXA8L1 RRAD H3C4 CLIC3 NAALADL2 CERS4 GPD1 NUTM2B TIPE3 ADGRA2 PDE10A FAT1 TTC9B BOLA2B CXCR4
Column: cjcr-31-4-609.nxml--Gene_name

Paper: PMC6736659
